Gene lists read by software from the paper's tables and supplementary files (Rummagene). Names were converted to human gene symbols, whatever the organism studied; row order is not kept.

Genes (28): CYP2D6, DCC, DST, FGFR3, IKBKE, KDR, KMT2D, KNL1, LIFR, LTK, MBD1, MTRR, MYH11, NIN, PARP1, PDE4DIP, PDGFRA, PIK3CG, PKHD1, PTPRD, RECQL4, RET, SDHA, STK36, SYNE1, THBS1, TRIM33, TRIP11
Column: ott-8-2805.nxml--Gene
Caption: Torrent PGM (Life Technologies, Carlsbad, CA, USA). DNA was extracted from magnetic bead–enriched BM CD1**3**  Nucleotide variants identified in CD138 negative bone marrow aspirates from our case-2TRIM33PDE4DIPIKBKEPARP1STK36FGFR3PDGFRAKDRSDHALIFRMTRRSYNE1PKHD1DSTPIK3CGRECQL4PTPRDRETKMT2DNINTRIP11THBS1CASC5LTKMYH11MBD1DCCCYP2D6

Paper: PMC4599646
